Paper: PMC8602403
Source: Rummagene, which extracts columns of genes from supplementary tables. Genes are given as human symbols even where the study used another organism, and not in the table's order.

Column: 41467_2021_26974_MOESM8_ESM.xlsx-Sup_Data6-Supplementary_Data_6_Gene_expression_of_CIBERSORTx-resolved_tumor_cells_per_tissue_microarray_spot
Caption: bulk RNA-seq data (Fig. 5g, Supplementary Table 4a, b, Supplementary Data 3, Supplementary Data **6**)  Supplementary Data 6
Genes (710): ABCA2, ABHD18, ABHD3, ACACA, ACHE, ACOT9, ACP1, ACP2, ACTB, ADAMTS13, ADD1, ADGRE5, ADGRL2, AGFG1, AGK, AGO2, AHI1, AHSA1, AIDA, AKIRIN1, AKR1A1, ALOX5AP, ANK1, ANKLE2, ANKRD28, ANKRD40, ANP32A, ANP32E, ANXA6, AP2B1, APOBEC3F, APOBEC3G, ARFGEF1, ARHGAP31, ARHGDIB, ARHGEF3, ARID1A, ARL2BP, ARL6IP1, ARL6IP5, ARMC1, ASNS, ATAD1, ATAD2, ATF6B, ATP5F1A, ATP5F1C, ATP5F1E, ATP6V1B2, ATXN1, ATXN10, B3GNT2, BATF, BAZ1B, BBLN, BCAT1, BCL7B, BID, BIN1, BOP1, BPNT2, BRD3, BTLA, BUB1B, C12orf57, C1orf174, CAB39, CALM3, CAMTA1, CAP1, CAPG, CASP3, CBX3, CBX6, CBX8, CCDC167, CCDC57, CCDC92, CCL17, CCND3, CCNG2, CD226, CD247, CD27, CD28, CD38, CD3G, CD4, CD5, CD52, CD53, CD58, CD69, CD70, CD72, CD82, CD84, CDC123, CDC42SE1, CDC5L, CDC7, CDCA7, CDIPT, CDK1, CDK4, CDK5, CDK6, CDK9, CDYL2, CELF2, CEP55, CFLAR, CHGB, CHIT1, CHPF2, CHST2, CIAO2A, CIP2A, CKAP5, CLASP1, CLEC2D, CLK1, CLPP, CLPTM1L, CLU, CNIH4, CNOT3, CNOT6L, CNOT7, CNOT9, CNPPD1, COA1, COMMD8, COPB1, COPG2, COPS5, COQ10B, CORO1B, CORO1C, COTL1, COX17, COX6B1, COX6C, COX7A2, CR1L, CSK, CSRP2, CTBP1, CTSZ, CXCL13, CXCR4, CYRIB, CYTH1, DCAF10, DCAF8, DCK, DCUN1D1, DDX39A, DECR1, DEK, DGKA, DGKD, DHX15, DNAJB11, DNAJC10, DUSP2, DUSP4, DUT, DYNC1LI1, E2F1, EDF1, EFL1, EHD4, EIF2AK1, EIF2S1, EIF3C, EIF3H, ELAVL1, ELMO1, ELOVL5, EMC9, EML3, EPN1, ERAL1, ERBIN, ERO1A, ESYT1, ESYT2, ETS1, EXOC1, EXOSC4, EZH2, FADD, FAM107B, FAM32A, FAM53B, FAM91A1, FARSB, FASN, FAU, FBXO11, FBXO41, FBXW2, FDCSP, FEN1, FERMT3, FGF12, FGR, FKBP5, FLNA, FN1, FN3KRP, FRMD8, FUBP1, FUT8, FXYD5, FYB1, FZD3, G3BP2, GATA3, GATAD2A, GATAD2B, GFOD1, GGA1, GIMAP6, GIMAP7, GINS2, GLCCI1, GMFG, GNB1, GNG2, GNG4, GPN1, GPR65, GPRIN3, GPSM3, GRK2, GTPBP4, GTSE1, H2AZ1, H2AZ2, HACD1, HAPLN3, HCAR1, HDAC7, HDAC9, HDHD5, HDIP1, HEATR6, HECA, HEG1, HEXIM1, HIPK2, HIVEP1, HLTF, HMGB2, HNRNPD, HNRNPF, HNRNPH3, HSPD1, HYAL2, HYOU1, ICA1, IDI1, IGF2R, IKBKB, IKZF1, IKZF2, IL21R, IL27RA, IL2RG, IL32, ING5, INO80D, INPP4B, INTS8, ISG20, ISY1, ITK, ITM2A, KANSL2, KAT6A, KCNAB2, KCTD17, KCTD2, KHDRBS1, KIF18B, KIF5C, KIR3DL2, KLF6, KLHDC4, KLHL42, KPNA6, KPNB1, KRTCAP3, LAGE3, LAMTOR3, LAMTOR5, LCK, LCP2, LDHB, LILRB4, LIMS1, LITAF, LMAN2, LMO4, LPGAT1, LRR1, LRRC8C, LSM5, LTA4H, LUC7L3, LY9, MAD2L1, MAFG, MAP3K11, MAP3K2, MAPKAPK2, MBD2, MBP, MCM10, MCM2, MCM3, MCM4, MCM6, MCM7, MCTS1, MCUB, MDFIC, MED1, MED19, MEF2D, MEIOC, MGAT1, MLX, MMP9, MOB1A, MORF4L1, MPG, MRPL16, MRPL57, MRPL9, MRPS18B, MRPS21, MSI2, MSL2, MT1F, MTHFD2, MTRR, MTSS1, MUS81, MYB, MYH9, MYL6, NAE1, NAF1, NANP, NAP1L1, NCAPD2, NCAPG, NCBP2, NCK2, NCOA4, NDUFA1, NDUFA6, NDUFAB1, NEDD8, NELFCD, NET1, NFATC1, NFATC2, NFATC2IP, NFKBID, NIPA1, NIPA2, NLRC5, NONO, NOTCH1, NOTUM, NR1H3, NRAS, NSD2, NSD3, NSUN2, NT5DC2, NUDT4, NUP107, NUP153, NUP205, NUP98, ODC1, P2RY10, PANK3, PARK7, PASK, PATZ1, PBDC1, PCNA, PCNX3, PCSK1N, PCTP, PDCD1, PDCD10, PDCD11, PDE4DIP, PDE6B, PDGFA, PDIA6, PEG10, PEX26, PFDN4, PFDN6, PFN1, PGAM5, PGD, PGGHG, PGM2L1, PHF12, PHF19, PHF23, PIK3CD, PKIA, PKM, PLA2G2D, PLEC, PLXND1, PNKD, PNRC2, POC1A, POLDIP3, POLR1H, POLR2C, POLR2K, POP4, POU2F2, PPHLN1, PPIB, PPIE, PPP1CC, PPP1R15B, PPP1R16B, PPP1R18, PPP2R1A, PPP2R5C, PPP3R1, PPP6C, PQBP1, PRCC, PRDX1, PRDX3, PRELID3B, PRKAR1A, PRKCH, PRKCSH, PRKDC, PRPSAP2, PRR13, PSD4, PSENEN, PSMB8, PSPH, PTDSS1, PTGER4, PTH2R, PTMA, PTPN11, PTPN6, PTPN7, PTPRC, PWWP2A, PYGO2, RAB11B, RAB27A, RAC2, RACGAP1, RAD21, RAD23A, RADX, RALGDS, RALY, RAN, RANBP1, RAP1A, RAPGEF1, RARRES1, RASAL3, RASSF3, RB1CC1, RBM10, RBM17, RBM45, RBMX, RBPJ, RBX1, RCSD1, RDH10, RELB, RER1, RESF1, RFT1, RFX5, RGCC, RHBDD2, RHEBL1, RILPL2, RMI2, RNF139, RNF220, RNF34, RNF5, RORB, RPL30, RPN1, RRAS, RRM2, RRP1B, RSBN1L, RUNX3, SAMD14, SAMD8, SCAF4, SCAMP3, SCCPDH, SEC11C, SEC61G, SELENOS, SEMA4D, SEPHS2, SERP2, SERTAD2, SESN1, SESN3, SETX, SF3B5, SFSWAP, SFT2D1, SFXN1, SGPL1, SH3BGRL3, SHMT2, SIN3A, SIVA1, SKAP1, SLA, SLAMF1, SLC12A9, SLC19A1, SLC1A3, SLC35B1, SLC35F2, SLC37A3, SLC38A1, SLC52A2, SLC75A1, SMAP2, SMARCA5, SMARCB1, SMC1A, SMG5, SMG9, SMIM10L1, SMIM12, SMIM19, SMS, SNAP23, SNRNP200, SNRNP25, SNRPD1, SNRPD2, SNW1, SNX17, SOCS1, SPATA1, SPC24, SPINDOC, SPN, SPTAN1, SRGN, SRI, SRP14, SRSF10, SRSF2, SRSF4, SSBP1, ST7, STAG2, STAMBP, STAT5A, STAT6, STK26, STMN1, STRAP, STX10, SYAP1, SZRD1, TADA3, TAF15, TAF1D, TAGLN2, TASOR2, TAX1BP1, TBC1D10C, TBC1D4, TCF20, TCF7, TESPA1, TFRC, THAP1, TIAM2, TIGIT, TIMM23, TIMM44, TINF2, TLN1, TMED9, TMEM223, TMEM53, TMSB4X, TMX3, TNFAIP3, TNFRSF18, TNFRSF25, TNFRSF9, TNFSF14, TNPO3, TOMM22, TOP2A, TOR1A, TOR1AIP1, TOX, TRAM1, TRAPPC11, TRAPPC13, TRERF1, TRIB1, TRIM33, TRIM59, TRMT112, TRUB2, TSC22D3, TSC22D4, TSHZ2, TUBA1A, TUBA1B, TUBB, TWF2, TYK2, TYMS, UBA1, UBA3, UBASH3A, UBE2C, UBE2Q1, UBE2S, UBE2Z, UBLCP1, UBP1, UBR7, UBTF, UCP2, UFM1, UGGT1, UHRF1, UNC119, UNC13A, UNC13D, UNK, UPF1, UQCR10, UQCRB, USB1, USP10, USP11, USP14, UTP23, VAV1, VDAC3, VIRMA, VPS28, VPS29, WAS, WDR1, WDR37, WDR82, WIPF1, WIPI2, WRAP73, XPC, YDJC, YEATS4, YTHDF3, ZAP70, ZBED8L, ZBTB37, ZC3H12D, ZC3H8, ZC3HAV1, ZDHHC12, ZDHHC20, ZFTRAF1, ZMIZ2, ZNF146, ZNF365, ZNF518B, ZNF596, ZNF606, ZNF639, ZNF76, ZNF775, ZRSR2

Column: 41467_2021_26974_MOESM10_ESM.xlsx-Sup_Data8-Supplementary_Data_8_CIBERSORTx_signature_matrix
Caption: matrix, consisting of cell type-specific marker genes, was generated (Supplementary Fig. 6c, Supplementary Data **8**)  Supplementary Data 8
Genes (2492): A1BG, A2M, ABCA1, ABCA8, ABCD4, ABCG1, ABHD12, ABHD17A, ABHD3, ABHD5, ABI3, ABI3BP, ABLIM1, ABT1, ACAA2, ACAP1, ACER3, ACKR1, ACOT9, ACP2, ACP5, ACSL1, ACSL4, ACTA2, ACTR1B, ACVRL1, ACYP1, ADA, ADA2, ADAM15, ADAM19, ADAM28, ADAM8, ADAMDEC1, ADAMTS1, ADAMTS2, ADAMTS4, ADAMTS5, ADAMTS9, ADAP2, ADCY4, ADCY7, ADD1, ADGRA2, ADGRE2, ADGRE5, ADGRF5, ADGRL4, ADIRF, ADK, ADM5, ADPGK, ADPRS, ADRA2A, ADSS2, ADTRP, AEBP1, AFDN, AFTPH, AGAP3, AHI1, AHNAK2, AIF1, AK4, AK6, AKNA, AKR1B10, ALAS1, ALCAM, ALDH2, ALDH3A1, ALDH3A2, ALDH3B2, ALG2, ALOX5, ALOX5AP, ALPL, AMZ2, ANGPT2, ANGPTL2, ANGPTL4, ANKRD10, ANKRD13D, ANKRD22, ANKRD28, ANKRD29, ANKRD37, ANKRD44, ANPEP, ANTXR1, ANXA2R, ANXA8, ANXA8L1, AOAH, AOPEP, AP1B1, AP1S3, AP2A2, AP2B1, AP3M2, APBB1IP, APCDD1, APELA, APIP, APLNR, APMAP, APOBEC3A, APOBEC3G, APOBR, APOC1, APOD, APOE, APOL1, APOL2, APOL6, APOLD1, AQP1, AQP3, AQP9, AREG, ARFGAP2, ARHGAP15, ARHGAP18, ARHGAP24, ARHGAP25, ARHGAP29, ARHGAP30, ARHGAP4, ARHGAP5, ARHGAP9, ARHGEF15, ARHGEF2, ARHGEF3, ARID1A, ARID3A, ARIH1, ARL4D, ARL6IP6, ARL8A, ARMC10, ARMCX3, ARRB2, ARRDC1, ASAP1, ASCC2, ASF1A, ASRGL1, ASS1, ASXL1, ATF5, ATG2A, ATIC, ATM, ATP13A3, ATP1B1, ATP6V0A1, ATP6V0E2, ATP6V1B2, ATP6V1C1, ATPAF2, ATXN1, ATXN2, AURKA, AUTS2, AVPI1, AVPR2, AXL, B3GAT3, B3GNT2, B3GNT5, B4GALT1, B4GALT3, B4GALT5, BACE2, BACH1, BAIAP2, BANK1, BASP1, BATF, BATF3, BBC3, BBOX1, BCAM, BCAS4, BCAT1, BCL11A, BCL11B, BCL2, BCL2A1, BCL2L1, BCL2L11, BEX3, BEX4, BFAR, BGN, BICC1, BICD2, BICDL2, BIN1, BIN2, BIRC3, BLK, BLNK, BLOC1S6, BLVRB, BMP1, BMP2K, BMPR2, BNIPL, BOP1, BPGM, BSDC1, BTK, BTN2A2, C11orf96, C15orf61, C19orf33, C19orf38, C1QA, C1QB, C1QC, C1QTNF1, C1R, C1S, C1orf162, C1orf198, C1orf21, C1orf54, C2, C2CD4B, C3, C3AR1, C5AR1, C6orf132, C9orf72, CA12, CA2, CAB39, CACNA2D4, CADM1, CALCRL, CALD1, CALHM6, CALML3, CALML5, CALU, CAMK1, CAMK1D, CAMK4, CAND1, CAPNS2, CARD16, CARD8, CARD9, CASP14, CASP3, CASP8, CAV1, CAV2, CAVIN1, CAVIN2, CAVIN3, CBFB, CBLC, CCDC102B, CCDC137, CCDC186, CCDC32, CCDC47, CCDC50, CCDC57, CCDC69, CCDC80, CCDC88A, CCDC88C, CCDC91, CCL13, CCL14, CCL17, CCL18, CCL19, CCL2, CCL20, CCL21, CCL23, CCL26, CCL27, CCL3, CCL3L3, CCL4, CCL4L2, CCL5, CCL8, CCN1, CCN2, CCN5, CCNB1, CCNB1IP1, CCND1, CCNG2, CCNQ, CCPG1, CCR1, CCR6, CCR7, CCRL2, CCSER2, CD14, CD163, CD19, CD1A, CD1B, CD1C, CD1E, CD2, CD200, CD209, CD22, CD24, CD247, CD248, CD27, CD274, CD276, CD28, CD2AP, CD300A, CD302, CD320, CD33, CD34, CD36, CD37, CD3D, CD3E, CD3G, CD4, CD40, CD40LG, CD48, CD5, CD52, CD53, CD58, CD6, CD68, CD69, CD7, CD70, CD72, CD79A, CD79B, CD83, CD84, CD86, CD8A, CD8B, CD93, CD96, CDC20, CDC25B, CDC40, CDC42EP1, CDC42EP2, CDC42EP5, CDC42SE2, CDCA7, CDCP1, CDH1, CDH11, CDH3, CDH5, CDK12, CDK6, CDKN2AIP, CDKN2B, CDKN2C, CDKN2D, CDKN3, CEBPD, CEBPG, CEMIP2, CENPC, CENPF, CENPK, CENPM, CENPP, CENPW, CEP350, CEP57, CEP68, CERCAM, CERS2, CERS3, CERS4, CES4A, CFAP20, CFAP298, CFAP68, CFD, CFH, CFI, CFP, CGAS, CH25H, CHAF1A, CHD2, CHI3L2, CHML, CHN1, CHPT1, CHST12, CIITA, CISH, CKB, CKMT1A, CKMT1B, CLCA2, CLDN1, CLDN11, CLDN15, CLDN4, CLDN5, CLDND1, CLEC10A, CLEC11A, CLEC12A, CLEC14A, CLEC2D, CLEC4A, CLEC4E, CLEC5A, CLEC7A, CLEC9A, CLIC2, CLIC3, CLK3, CLMP, CLN8, CLU, CMC1, CMIP, CMKLR1, CMSS1, CMTM7, CMTM8, CNFN, CNKSR3, CNN3, CNOT12, CNOT4, CNOT6L, CNPPD1, CNPY3, CNRIP1, CNTNAP3B, COBLL1, COL12A1, COL14A1, COL15A1, COL17A1, COL18A1, COL1A1, COL1A2, COL3A1, COL4A1, COL4A2, COL5A1, COL5A2, COL5A3, COL6A1, COL6A2, COL6A3, COL6A5, COL6A6, COMP, COMTD1, CORO1A, CORO1B, CORO1C, CORO7, COX11, COX4I2, COX7A1, COXFA4L2, COXFA4L3, CP, CPD, CPE, CPEB4, CPLX1, CPM, CPNE3, CPNE8, CPPED1, CPQ, CPVL, CPXM1, CPXM2, CRABP1, CRABP2, CRB3, CRBN, CREB5, CREBL2, CREBRF, CREG1, CREM, CRIM1, CRIP2, CRISPLD2, CRLF3, CROT, CRTAM, CRYAB, CRYBG3, CSF1, CSF1R, CSF2RA, CSF2RB, CSF3R, CSGALNACT2, CSK, CSRP2, CST7, CSTA, CTDSP1, CTHRC1, CTLA4, CTNNAL1, CTNNBIP1, CTSF, CTSH, CTSK, CTSL, CTSW, CTSZ, CTTNBP2NL, CUL9, CWC25, CX3CL1, CXADR, CXCL1, CXCL10, CXCL11, CXCL12, CXCL13, CXCL14, CXCL16, CXCL2, CXCL3, CXCL8, CXCL9, CXCR3, CXCR4, CXCR5, CXCR6, CXXC5, CYB561A3, CYB5R1, CYB5R4, CYBB, CYBRD1, CYFIP2, CYGB, CYP20A1, CYP26B1, CYP4B1, CYP7B1, CYRIA, CYSLTR1, CYSRT1, CYTIP, CYTL1, CYYR1, DAB2, DAPL1, DAPP1, DBF4, DCAF11, DCAF13, DCK, DCLK1, DCN, DCP1A, DCP2, DCPS, DCUN1D5, DDB1, DDB2, DDHD1, DDR1, DDR2, DDX27, DEF6, DEFB1, DENND1B, DENND2B, DENND2C, DENND2D, DEPP1, DERL3, DGKZ, DHCR24, DHRS1, DHRSX, DIAPH1, DIO2, DIPK2A, DIPK2B, DKC1, DKK3, DLC1, DLL4, DMXL2, DNAJA4, DNAJC9, DNASE1L3, DNASE2, DNPH1, DOC2B, DOCK10, DOCK2, DOCK8, DOCK9, DOK1, DOK2, DPT, DPYD, DPYSL2, DRAM1, DRC9, DSC2, DSC3, DSE, DSG1, DSG3, DSP, DST, DTNBP1, DTX3L, DTYMK, DUOX1, DUOXA1, DUSP10, DUSP11, DUSP14, DUSP16, DUSP2, DUSP23, DUSP3, DUSP4, DUSP6, DUSP7, DYNC1LI1, DYNLL2, DYSF, EAF2, ECE1, ECHDC2, ECM1, ECSIT, EDEM1, EDN1, EDNRA, EED, EEIG1, EFEMP1, EFEMP2, EFNA1, EFNA3, EFNB1, EFNB2, EGFL6, EGFL7, EGFR, EGLN3, EGR1, EGR2, EHBP1L1, EHD2, EHF, EIF2AK1, EIF3B, EIF4EBP1, ELK3, ELK4, ELL2, ELMO1, ELN, ELP2, EMB, EMCN, EMILIN1, EMILIN2, EMP1, EMP2, ENG, ENOPH1, ENPP2, ENTPD1, EOMES, EPAS1, EPB41L2, EPB41L3, EPHA2, EPHB4, EPHB6, EPHX1, EPHX3, EPS8L2, ERBB3, EREG, ERF, ERG, ERGIC2, ERN1, ERO1A, ERO1B, ERRFI1, ESAM, ESRP1, ESYT1, ESYT2, ETNK1, ETS1, ETS2, ETV3, ETV6, ETV7, EVA1B, EVA1C, EVI2A, EVI2B, EVPL, EXOC3, EXOC6, EXOC7, EXOSC5, EZH2, EZR, F10, F12, F13A1, F2R, F2RL1, FABP4, FADS1, FAM107B, FAM110A, FAM110C, FAM110D, FAM114A1, FAM13C, FAM167B, FAM20A, FAM241A, FAM43A, FAM53C, FAM89B, FANK1, FAP, FAR1, FARP1, FARSA, FAS, FASTKD4, FBLN1, FBLN2, FBLN5, FBN1, FBP1, FBXL3, FBXO6, FBXW7, FCER1A, FCER1G, FCER2, FCGR1A, FCGR2A, FCGR2B, FCGR3A, FCGRT, FCHSD2, FCMR, FCN1, FCN3, FCRLA, FDCSP, FERMT1, FGD2, FGD4, FGF7, FGFBP1, FGFR1, FGFR3, FGL2, FGR, FHL1, FHL2, FHL3, FILIP1L, FKBP10, FKBP11, FKBP5, FKBP7, FKBP9, FLI1, FLNB, FLT1, FLT3LG, FMNL1, FMOD, FN1, FNDC3B, FNIP2, FOLR2, FOSL1, FOXN2, FOXP3, FPR1, FPR2, FPR3, FRMD4B, FRMD6, FRZB, FSCN1, FSTL1, FUCA1, FUOM, FUT7, FXYD1, FXYD2, FXYD3, FXYD6, FYB1, FYN, FZD4, G0S2, GABARAP, GABARAPL1, GALM, GALNT18, GALT, GAPT, GARRE1, GAS1, GASK1B, GATA2, GATA3, GATB, GATM, GBP4, GBP5, GCA, GCH1, GCHFR, GDI1, GEM, GFOD1, GFOD2, GGA2, GGH, GGT5, GIMAP1, GIMAP2, GIMAP4, GIMAP6, GIMAP7, GIPC1, GJA1, GJA4, GJB2, GJB3, GJB5, GJB6, GK, GLB1, GLIPR1, GLT8D2, GLTP, GM2A, GMNN, GNA13, GNA15, GNAI1, GNB5, GNG11, GNG2, GNG7, GNLY, GNPDA1, GNPTAB, GNS, GOLGA8B, GOLIM4, GOLM1, GORASP2, GOT2, GPAT3, GPATCH8, GPBP1L1, GPC1, GPCPD1, GPM6B, GPNMB, GPR132, GPR137B, GPR146, GPR155, GPR157, GPR15LG, GPR171, GPR18, GPR183, GPR34, GPR35, GPR65, GPR68, GPR84, GPR87, GPSM2, GPT2, GPX2, GPX3, GPX8, GRAMD1A, GRAP2, GRB10, GRHL1, GRK2, GRK6, GSDMC, GSN, GSS, GSTA4, GSTM3, GSTO2, GTF2B, GTPBP1, GTPBP4, GTSF1, GUCY1A1, GUCY1B1, GUSB, GZMA, GZMB, GZMH, GZMK, GZMM, H1-2, H2AC25, H2BC15, H2BC21, HACD1, HADH, HAS2, HAT1, HAVCR2, HBA2, HBEGF, HCAR2, HCAR3, HCCS, HCK, HCST, HDAC3, HDAC7, HDDC2, HDIP1, HECA, HEG1, HERPUD2, HES1, HES4, HEY1, HHEX, HIBCH, HIP1, HIPK3, HLF, HLX, HMCES, HMGCS1, HMOX1, HNMT, HNRNPLL, HOOK2, HOPX, HOXB2, HOXB7, HOXD8, HOXD9, HPGD, HR, HRAS, HSH2D, HSPA12B, HSPA2, HSPG2, HTATIP2, HTATSF1, HTRA1, HTRA3, HUWE1, HVCN1, HYAL2, HYOU1, ICA1, ICAM2, ICAM3, ICOS, ID1, ID4, IDH3A, IDO1, IFFO2, IFI30, IFI44L, IFIH1, IFIT3, IFNAR2, IFNG, IFT57, IGFBP2, IGFBP3, IGFBP4, IGFBP5, IGFBP6, IGFBP7, IGFL2, IGSF6, IGSF8, IKBIP, IKZF1, IKZF2, IKZF3, IL10, IL10RA, IL12RB1, IL15, IL15RA, IL16, IL18, IL1B, IL1R1, IL1R2, IL1RN, IL20RB, IL21R, IL23A, IL27RA, IL2RA, IL2RB, IL2RG, IL32, IL33, IL34, IL3RA, IL4I1, IL6, IL6R, IL6ST, IL7R, ILKAP, IMPA2, INAFM1, ING1, ING2, INHBA, INKA1, INPP1, INPP4A, INPP4B, INPP5D, INSR, INTS11, IP6K2, IPCEF1, IPO11, IQGAP2, IRAG2, IRAK1, IRAK2, IRF3, IRF4, IRF6, IRF8, IRX2, IRX3, ISCA1, ISG20, ISG20L2, ISLR, ISOC1, IST1, ITGA1, ITGA5, ITGA6, ITGAE, ITGAM, ITGAX, ITGB5, ITGB7, ITK, ITM2A, ITM2C, ITPKC, ITPR1, ITPR2, ITPRID2, IVL, JAG2, JAK3, JAM2, JARID2, JCHAIN, JMY, JUP, KANK3, KCNAB2, KCNE4, KCNJ8, KCNK6, KCNK7, KCNMA1, KCNMB1, KCNN4, KCTD1, KCTD12, KDELR3, KDM2A, KDM2B, KDM4B, KDM6B, KDM7A, KDR, KDSR, KHDC4, KIF22, KIF2A, KIFC3, KIR2DL3, KIR2DL4, KIR3DL2, KLC3, KLF2, KLF3, KLF4, KLF5, KLF7, KLHDC2, KLHL21, KLHL42, KLK10, KLK11, KLK7, KLK8, KLRB1, KLRC1, KLRG1, KMT2A, KMT2C, KREMEN2, KRR1, KRT1, KRT14, KRT15, KRT18, KRT5, KRT6B, KRT6C, KRT7, KRT81, KRT86, KYNU, LAD1, LAG3, LAIR1, LAIR2, LAMA4, LAMA5, LAMB1, LAMB2, LAMB3, LAMC1, LAMP3, LAMP5, LAMTOR3, LAPTM5, LAT, LAT2, LAYN, LBH, LBR, LCK, LCP1, LCP2, LDAF1, LDB2, LDLRAD4, LEF1, LEO1, LEPROTL1, LGALS2, LGALS3BP, LGALS7, LGALS7B, LGMN, LHFPL2, LHFPL6, LIFR, LILRA4, LILRB1, LILRB2, LILRB3, LILRB4, LILRB5, LIMA1, LIMS2, LMCD1, LMF2, LMNB1, LMO2, LNPEP, LOX, LOXL1, LOXL2, LPAR1, LPCAT2, LPCAT3, LPCAT4, LPIN1, LPP, LPXN, LRATD1, LRATD2, LRCH4, LRIF1, LRP1, LRRC25, LRRC26, LSP1, LSR, LST1, LTB, LTB4R, LTB4R2, LTBP1, LTBP3, LTF, LUM, LUZP1, LXN, LY86, LY9, LY96, LYAR, LYL1, LYN, LYNX1, LYPD3, LYPLA2, LYSET, LYST, LYZ, MAB21L4, MAD1L1, MAD2L1, MAF, MAFB, MAFF, MAGED2, MAGEF1, MAGEH1, MAGI1, MAGOHB, MAGT1, MAL, MAL2, MALL, MALT1, MANBA, MANSC1, MAP1A, MAP1B, MAP1LC3A, MAP2K2, MAP3K13, MAP3K2, MAP4K1, MAP4K4, MAPK13, MAPK3, MAPK6, MAPKAP1, MARCKS, MARCKSL1, MARCO, MASP1, MAST4, MATK, MATN2, MAZ, MBIP, MBOAT7, MBP, MCAM, MCM3, MCM5, MCM7, MCOLN1, MCOLN2, MCTP1, MDFIC, MDK, MECOM, MECP2, MED15, MED21, MEF2C, MEI1, MEOX1, MEOX2, MEST, METRNL, METTL21A, METTL8, MFAP1, MFAP2, MFAP4, MFAP5, MFGE8, MFNG, MFSD1, MFSD12, MFSD2A, MGAT4A, MGLL, MGP, MGST1, MIB2, MICAL1, MIDEAS, MIER1, MIIP, MIPEP, MIS18BP1, MKNK1, MKNK2, MLLT6, MME, MMP1, MMP11, MMP12, MMP14, MMP19, MMP2, MMP23B, MMP28, MMP9, MMRN1, MMRN2, MNAT1, MNDA, MOB3A, MPEG1, MPP1, MPZL2, MRC1, MRC2, MRGPRF, MRPL1, MRPL10, MRPL42, MRPL44, MRPL50, MRPL58, MRPS30, MRTFB, MS4A1, MS4A4A, MS4A6A, MS4A7, MSC, MSI2, MSL3, MSMO1, MSR1, MSRA, MSX1, MT1E, MT1F, MT1G, MT1M, MTERF4, MTF2, MTMR14, MTSS1, MTUS1, MXD1, MXD4, MXRA5, MXRA8, MYADM, MYBL2, MYCT1, MYD88, MYL9, MYLK, MYO1B, MYO1F, MYO1G, MYO9B, MZB1, MZT1, N4BP1, NAAA, NADK, NAF1, NAGA, NAIP, NBAS, NBL1, NBN, NCAPH2, NCCRP1, NCF1, NCF2, NCF4, NCOA3, NCOR2, NCR3, NDEL1, NDFIP2, NDN, NDRG2, NECTIN1, NECTIN4, NEDD9, NEK6, NEK8, NELFCD, NES, NET1, NEURL1B, NFATC1, NFATC2IP, NFATC3, NFIB, NFKBIB, NFKBID, NFYC, NGDN, NGLY1, NHERF1, NHERF2, NHSL2, NHSL3, NIBAN1, NIBAN3, NIN, NINJ2, NIPA2, NKAP, NKD2, NKG7, NKRF, NLRP3, NME4, NMT1, NMU, NNMT, NOB1, NOL11, NOLC1, NOP16, NOPCHAP1, NOSTRIN, NOTCH1, NOTCH3, NOTCH4, NPDC1, NPEPL1, NPL, NPTX2, NQO1, NR1H3, NR2F2, NR4A2, NR4A3, NRN1, NRP1, NRP2, NRROS, NSG1, NSMCE3, NSUN5, NTHL1, NTRK2, NUAK1, NUDT14, NUDT16, NUDT16L1, NUDT4, NUDT8, NUP214, NUP62, NUPR1, NUSAP1, NXF1, OAS1, OASL, OAT, OCIAD2, ODF2L, OGFRL1, OGT, OLFM1, OLFM2, OLFML3, OLR1, OPN3, ORAI1, ORAI2, ORMDL3, OSGEP, OSM, OSMR, OSR2, OTUD1, OTUD5, OTULINL, OVOL1, OXNAD1, OXSR1, P2RX4, P2RX7, P2RY10, P2RY13, P2RY14, P2RY6, P4HA2, PACSIN2, PACSIN3, PAF1, PAFAH1B3, PAG1, PAICS, PAK1, PALLD, PALMD, PAM, PAPPA, PARM1, PARP8, PARVA, PARVG, PASK, PAWR, PBX4, PBXIP1, PCDH17, PCDH18, PCED1B, PCGF5, PCLAF, PCMTD1, PCOLCE, PDCD1, PDCD4, PDCD7, PDCL3, PDE2A, PDE4A, PDE4B, PDE4D, PDE4DIP, PDE7A, PDGFRA, PDGFRB, PDGFRL, PDK4, PDLIM1, PDLIM7, PDPN, PDXK, PDZK1IP1, PECAM1, PELI1, PELO, PER1, PERP, PFKFB3, PFKP, PGAP2, PGM1, PGM2L1, PGP, PHACTR1, PHACTR2, PHF1, PHF19, PHF20L1, PHGDH, PHLDA1, PHLDA3, PHTF2, PHYKPL, PI15, PI3, PIK3AP1, PIK3C2A, PIK3IP1, PIK3R1, PIK3R3, PIKFYVE, PILRA, PILRB, PIM2, PINK1, PIP4K2A, PITPNC1, PKIB, PKIG, PKN1, PKP1, PKP3, PKP4, PLA2G2A, PLA2G2D, PLA2G7, PLAAT3, PLAC8, PLAC9, PLAGL1, PLAU, PLAUR, PLCB1, PLCG2, PLCH2, PLD3, PLD4, PLEK, PLEK2, PLEKHA2, PLEKHA4, PLEKHF1, PLEKHF2, PLEKHH2, PLEKHO2, PLIN2, PLK2, PLK3, PLPP1, PLPP2, PLPP3, PLPP5, PLTP, PLVAP, PLXDC1, PLXDC2, PMEPA1, PMP22, PNMA1, PNO1, PNOC, PNP, PNPLA4, PODXL, POLB, POLD2, POLR2A, POLR3E, POSTN, POU2F2, POU2F3, POU3F1, PPAN, PPFIBP1, PPIC, PPIF, PPIL3, PPIL4, PPL, PPM1B, PPM1F, PPM1K, PPM1M, PPP1R13L, PPP1R14A, PPP1R14B, PPP1R14C, PPP1R15B, PPP1R16A, PPP1R35, PPP2R5A, PPP3CC, PPP6R1, PRCC, PRCP, PRDM1, PRDM2, PRELP, PREX1, PREX2, PRF1, PRKAG2, PRKAR1B, PRKCB, PRKCD, PRKCH, PRKD3, PRKX, PRMT9, PROCR, PRPF6, PRPS1, PRR16, PRR7, PRRG4, PRRX1, PRRX2, PRSS23, PRSS3, PRSS8, PRXL2A, PSAT1, PSPC1, PSTPIP1, PSTPIP2, PTAFR, PTCRA, PTDSS1, PTGDS, PTGER2, PTGER4, PTGIR, PTGS1, PTGS2, PTK2B, PTK7, PTN, PTPN1, PTPN18, PTPN22, PTPN4, PTPN6, PTPN7, PTPRB, PTPRC, PTPRE, PTPRF, PTPRM, PTPRN2, PXDN, PXN, PYGL, PYHIN1, PYM1, QPCT, R3HDM4, RAB11FIP1, RAB13, RAB20, RAB21, RAB25, RAB27A, RAB29, RAB31, RAB32, RAB33A, RAB38, RAB3D, RAB4B, RAB7B, RAB8B, RABGAP1L, RAC2, RAD50, RAD51C, RAI14, RALGAPA1, RALGAPA2, RALGPS2, RAMAC, RAMP2, RAMP3, RANBP2, RANGAP1, RAP2B, RAPGEF1, RAPGEF3, RARA, RARG, RARRES2, RASA4, RASAL2, RASAL3, RASD1, RASGEF1B, RASGRP1, RASGRP2, RASGRP3, RASIP1, RASSF1, RASSF2, RASSF3, RASSF4, RB1, RBM14, RBM38, RBM4, RBM47, RBM5, RBM7, RBMX2, RBP1, RBP5, RBP7, RBPMS, RCAN1, RCAN2, RCAN3, RCBTB2, RCN1, RCN3, RCSD1, RDH10, RDH12, RDX, RELT, RENBP, REPIN1, RESF1, RFC1, RFC2, RFTN1, RGCC, RGL1, RGL2, RGL4, RGS1, RGS12, RGS14, RGS16, RGS18, RGS3, RGS5, RGS9, RHBDD2, RHBDF2, RHEX, RHOBTB3, RHOD, RHOF, RHOH, RHOJ, RHOQ, RHOT2, RHOV, RICTOR, RILP, RILPL2, RIN1, RIN3, RIOK3, RIPK2, RIPOR1, RIPOR2, RNASE1, RNASE6, RND1, RND3, RNF11, RNF113A, RNF125, RNF130, RNF138, RNF139, RNF141, RNF144B, RNF166, RNF168, RNF187, RNF19A, RNF19B, RNF32, RNF34, ROBO4, ROGDI, RORA, RP2, RPGR, RPIA, RPL39L, RPS6KA1, RPS6KA2, RPS6KA3, RPS6KA4, RRAS2, RRM1, RSBN1, RTKN2, RUBCN, RUBCNL, RUNX1, RUNX1T1, RUNX3, RUVBL2, RXRA, RYBP, S100A13, S100A14, S100A16, S100A3, S100A7A, S100B, S1PR1, S1PR4, SACK1D, SAFB2, SAMD3, SAMD9, SAMD9L, SAMSN1, SASH1, SASH3, SATB1, SAV1, SBNO1, SBSN, SC5D, SCARB1, SCARF1, SCCPDH, SCG2, SCPEP1, SCT, SDC1, SDC2, SDC3, SDCBP2, SDHAF2, SDHAF3, SDR16C5, SDS, SECISBP2, SECTM1, SEL1L3, SELE, SELENBP1, SELENOM, SELENON, SELENOP, SELL, SELP, SELPLG, SEMA4A, SEMA4D, SEMA5A, SEMA7A, SEPHS1, SERINC2, SERINC3, SERINC5, SERPINA1, SERPINB13, SERPINB2, SERPINB3, SERPINB4, SERPINB5, SERPINE1, SERPINE2, SERPINF1, SERPINF2, SERPING1, SETD5, SF3A1, SFN, SFRP1, SFRP2, SFT2D2, SFXN1, SGCB, SGCE, SGIP1, SGMS1, SGPL1, SGTB, SH2B2, SH2B3, SH2D1A, SH2D2A, SH2D3C, SH3BP2, SH3BP5, SH3PXD2A, SH3YL1, SHC1, SHE, SHMT2, SHTN1, SIAH2, SIDT1, SIGIRR, SIGLEC1, SIGLEC10, SINHCAF, SIRAL2, SIRPA, SIRPG, SIRT2, SIRT7, SIT1, SKAP1, SKAP2, SKIL, SLA, SLA2, SLAMF1, SLAMF7, SLAMF8, SLC12A9, SLC15A3, SLC15A4, SLC16A1, SLC16A3, SLC1A4, SLC1A5, SLC25A19, SLC25A24, SLC25A33, SLC25A38, SLC27A3, SLC29A1, SLC2A1, SLC2A3, SLC2A6, SLC31A2, SLC35B2, SLC37A1, SLC38A1, SLC39A13, SLC39A6, SLC39A8, SLC40A1, SLC43A2, SLC44A2, SLC52A2, SLC66A2, SLC6A6, SLC71A1, SLC7A5, SLC7A7, SLC8A1, SLC8B1, SLCO2A1, SLCO2B1, SLFN11, SLFN5, SLIT3, SLMAP, SLPI, SMAD1, SMAGP, SMAP2, SMARCC1, SMC5, SMC6, SMCHD1, SMCO4, SMIM10L1, SMIM14, SMIM15, SMIM3, SMNDC1, SMOC2, SMPD3, SMPDL3A, SNAI2, SNAP47, SNAPC2, SNCG, SNN, SNRK, SNRNP27, SNRNP40, SNRPN, SNTB2, SNX10, SNX20, SNX8, SOAT1, SOCS2, SOD3, SORBS2, SORD, SOWAHC, SOX15, SOX17, SOX18, SOX4, SP110, SP140, SPARC, SPARCL1, SPATS2, SPATS2L, SPI1, SPIB, SPINK5, SPINT1, SPINT2, SPN, SPNS2, SPOCK2, SPON1, SPON2, SPPL3, SPRED1, SPRR1B, SPRR2A, SPRR2D, SPRR2E, SPRY1, SPTAN1, SPTBN1, SPTY2D1, SQLE, SRC, SRD5A1, SREBF1, SRGN, SRPK1, SRPRA, SRPX, SRRT, ST14, ST3GAL1, ST3GAL5, ST6GALNAC4, STAB1, STAG2, STAG3, STAM, STAP1, STAP2, STARD10, STARD3NL, STARD5, STAT4, STAT5A, STEAP1, STEAP2, STEAP4, STING1, STK10, STK17A, STK17B, STK4, STMN3, STN1, STRBP, STX11, STX5, STX7, STXBP2, SULF1, SULF2, SULT2B1, SUN1, SUN2, SURF2, SUSD3, SUSD6, SUZ12, SVIP, SWAP70, SYK, SYNE1, SYNE2, SYNGR1, SYNPO, SYNPO2, SYNRG, SYTL1, SYTL2, SYTL3, TACSTD2, TAF10, TAF3, TAF6, TAGAP, TAGLN, TAOK2, TARDBP, TBC1D1, TBC1D10C, TBC1D4, TBCC, TBCD, TBPL1, TBXAS1, TC2N, TCEAL9, TCF4, TCF7, TCIM, TCL1A, TCN1, TCN2, TCTN3, TDO2, TENT2, TENT4B, TENT5A, TENT5B, TENT5C, TES, TESC, TET2, TEX30, TFAM, TFAP2A, TFAP2C, TFEC, TFPI, TFPT, TFRC, TGFB1I1, TGFBI, TGFBR2, TGM2, THAP2, THBS1, THBS2, THEMIS2, THOC6, THSD7A, THY1, TIAM1, TIE1, TIFA, TIFAB, TIGAR, TIGIT, TIMP2, TIMP3, TINAGL1, TINCR, TINF2, TIPARP, TIPE1, TIPE2, TIPIN, TK1, TLCD3A, TLE3, TLE4, TLK1, TLR2, TLR4, TM2D3, TM4SF1, TM4SF18, TMC8, TMED4, TMEM106A, TMEM106C, TMEM119, TMEM154, TMEM156, TMEM170A, TMEM176A, TMEM176B, TMEM204, TMEM237, TMEM255B, TMEM263, TMEM273, TMEM40, TMEM45A, TMEM54, TMEM60, TMEM79, TMEM98, TMF1, TMPO, TMT1A, TMX4, TNC, TNF, TNFAIP1, TNFAIP2, TNFAIP6, TNFRSF11B, TNFRSF12A, TNFRSF13C, TNFRSF18, TNFRSF19, TNFRSF1B, TNFRSF21, TNFRSF25, TNFRSF4, TNFRSF9, TNFSF12, TNFSF13B, TNFSF14, TNS1, TNS3, TNXB, TOLLIP, TOMM34, TOMM5, TOPORS, TOR1A, TOR1AIP1, TOR3A, TOX, TP53AIP1, TP63, TPD52, TPD52L1, TPM1, TPM2, TPMT, TPPP3, TPST1, TPST2, TRAF1, TRAF3, TRAF3IP3, TRAF4, TRAT1, TRIB1, TRIB2, TRIM16, TRIM29, TRIM38, TRIM44, TRIM56, TRIM7, TRIOBP, TRMT1, TRMT10C, TRPV2, TSC22D3, TSEN15, TSEN54, TSHZ2, TSNAX, TSPAN13, TSPAN14, TSPAN15, TSPAN3, TSPAN33, TSPAN4, TSPAN6, TSPAN7, TSPYL1, TSPYL2, TSR2, TTC14, TTC19, TTC39C, TTYH3, TUBA4A, TUBGCP2, TUT4, TUT7, TWIST1, TWIST2, TWSG1, TXK, TXNDC11, TXNDC15, TXNRD1, TYMS, TYROBP, U2AF1, U2AF1L4, UACA, UAP1, UBA6, UBAC1, UBE2C, UBE2H, UBE2J1, UBE2S, UBE2T, UBQLN2, UBR4, UCP2, UGCG, UHMK1, UNC119, UNC13D, UNC93B1, UPF3A, UPF3B, UQCRHL, USP11, USP12, USP3, USP36, UTP18, UTRN, UVRAG, UXS1, VAC14, VASN, VAT1, VAV1, VAV3, VCAM1, VCAN, VCF1, VEGFA, VMO1, VPREB3, VPS25, VPS37B, VPS4A, VRK2, VSIG4, VSNL1, VWA1, VWF, WAPL, WARS1, WAS, WDFY2, WDFY4, WDR26, WDR41, WDR74, WFDC1, WFDC5, WIPI1, WNT10A, WNT5A, WWTR1, XCL1, XCL2, XIAP, YAF2, YDJC, YEATS4, YIPF5, YPEL2, YTHDF3, ZAP70, ZBTB1, ZBTB10, ZBTB20, ZBTB35, ZBTB38, ZBTB43, ZBTB7B, ZC2HC1A, ZC3H12D, ZC3H7A, ZCCHC7, ZEB2, ZFAT, ZFHX3, ZFP36L2, ZG16B, ZMIZ1, ZMYM2, ZNF217, ZNF24, ZNF267, ZNF281, ZNF292, ZNF331, ZNF385A, ZNF385D, ZNF394, ZNF511, ZNF524, ZNF581, ZNF644, ZNF683, ZNF688, ZNF750, ZNF770, ZNF791, ZNF800, ZNRF1, ZPR1
